Gene lists read by software from the paper's tables and supplementary files (Rummagene). Names were converted to human gene symbols, whatever the organism studied; row order is not kept.

Genes (13): ABCB1 ABCG2 CYP2B6 CYP2C19 CYP2C9 CYP3A5 DPYD NAT2 PON1 SLCO1B1 TPMT UGT1A1 VKORC1
Column: v1.xml-TABLE_2-Gene

Genes (12): CYP2B6 CYP2C19 CYP2C9 CYP2D6 CYP3A5 CYP4F2 HLA-B NUDT15 SLCO1B1 TPMT UGT1A1 VKORC1
Column: v1.xml-TABLE_4-Gene

Genes (13): CYP2C19 CYP2C8 CYP2C9 CYP2D6 CYP2E1 CYP2J2 CYP3A5 HLA-B HNF4A NAT2 SLCO1B1 UGT1A1 VKORC1
Column: Table1.docx-0-Gene_s

Genes (10): CYP1B1 CYP2A6 CYP2C9 CYP2D6 CYP2E1 CYP2J2 CYP3A4 HLA-B HNF4A NAT2
Column: Table8.docx-0-Gene

Genes (25): ABCB1 ABCG2 CYP1B1 CYP2A6 CYP2B6 CYP2C19 CYP2C8 CYP2C9 CYP2D6 CYP2E1 CYP2J2 CYP3A4 CYP3A5 CYP4F2 DPYD HLA-B HNF4A NAT2 NUDT15 PON1 PSORS1C1 SLCO1B1 TPMT UGT1A1 VKORC1
Column: Table7.docx-0-Gene; Table9.docx-2-Gene; Table2.docx-0-Gene; Table3.docx-0-Gene; Table4.docx-0-Gene

Genes (7): CYP2C19 CYP2C9 CYP2D6 CYP3A5 NAT2 UGT1A1 VKORC1
Column: Table6.docx-0-Gene

Paper: PMC13582518
